Paper: PMC9298993
Source: Rummagene, which extracts columns of genes from supplementary tables. Genes are given as human symbols even where the study used another organism, and not in the table's order.

Column: CBIN-46-139-s002.docx-0-Gene
Caption: in a Roche real‐time PCR system (Roche). The primer sequences are listed in Table **S1**  Supporting information  Click here for additional data file
Genes (5): SOX1, NANOG, SOX2, POU5F1, PAX6
